Source: Rummagene, which extracts columns of genes from supplementary tables. Genes are given as human symbols even where the study used another organism, and not in the table's order.

Genes (8): ATRX, CDKN2A, IDH1, PIK3CA, PIK3R1, PKHD1, PTEN, TP53
Column: genes-11-00173.nxml--Gene
Caption: data from Figure 3A and the variants associated with drug response was summarised in **Table 3**  Summary of the genes involved with the response of each drugATRXTP53PTENPKHD1PIK3R1PIK3CAIDH1CDKN2A

Paper: PMC7074406
